Paper: PMC11112854
Source: Rummagene, which extracts columns of genes from supplementary tables. Genes are given as human symbols even where the study used another organism, and not in the table's order.

Column: 13059_2024_3280_MOESM2_ESM.xls-1_RSX_Xist_Interactome_proteins-Unnamed_0
Genes (570): LUC7L2 DCAF13 ILF2 VARS2 STT3B IDH3A SMC3 ANP32A STAT5A RPL36A RTCB SUPT5H HNRNPK NMT1 DDX3X RBBP7 NEDD4 SRRT RPL4 ANP32B TNS2 HNRNPAB COL1A1 NPM1 NCOA5 SNU13 SUPV3L1 FARP1 HNRNPM RCC2 ME2 RPL7 RFC2 RPS6 MYOF DNAJC10 TRIP11 GPC1 SNRPA1 PUF60 RFC1 BAK1 HDGF RPS10 ILK HMGN3 ERH HNRNPA3 SCAF11 DNMT3L EIF4H SF3B3 MYO1D SYNCRIP MDN1 ELAVL1 ERCC1 SRSF5 METTL3 CRIP1 RBM15B FASTKD2 NFIC KDM2A TARS1 RNF2 UTP15 HNRNPC NOP56 SUN2 U2AF2 ACADVL ACAD9 MCM6 CAD RSL1D1 LUZP1 MRPS23 ZFR YTHDC1 GSTZ1 KPNA2 LSM4 RPL13A UPF1 CSRP1 ERBIN MRPL39 KIF4A ZC3H11A HNRNPL TST PTBP3 HMGB2 LMNB1 PPIG TEFM CELF1 STAU1 RPS8 CKAP4 LDHB BCKDHA FUBP1 NONO SNRPD2 RBM39 PYCR2 PCBP2 UPP2 POLDIP3 RBPMS2 MYBBP1A DDX21 BZW1 NCBP1 MSI2 KHDRBS1 MOCS1 RPS3 SENP3 RACGAP1 BAZ1B FIP1L1 PRMT1 ETF1 VARS1 WDHD1 FUBP3 RBBP6 FXR2 RPL6 EARS2 SLTM CSTF1 FUS HNRNPLL XPO1 LGALS8 SDHB NUDT16L1 RCC1 SFPQ TRIM28 RPS2 LUC7L SF3B5 SREK1 WAC MEN1 RAN TGM3 SND1 RAMAC NIFK RPS3A CHD4 RPS9 NXF1 AK1 EFEMP2 DDX6 SRSF3 MAD1L1 NUP43 MYH1 MELTF CCNK ANXA2 ZNF106 CCAR2 PLAA CNBP MATR3 DDX17 MYEF2 TRIM71 DNAJA3 RBMS1 RAB9A PRRC2A SPEN EDC4 ACADS SQOR SRSF1 PFKP API5 SNRPC TRMT10C TMPO CNOT9 AKAP8 RBM8A LXN CPSF6 MME YBX3 SRSF2 TRA2A EBNA1BP2 DDX24 LUC7L3 SARNP LOX RBM4 RPL15 WDR3 MAP7D3 MAGOHB IGF2BP3 ILF3 RANBP2 COL1A2 ELAC2 NDUFS3 S100A14 RPLP2 ATP5F1A RYBP H1-10 SNRNP200 VCP HNRNPR SHMT2 COL6A2 DES AGO2 PRRC2C CELF2 G3BP1 HNRNPA0 CIRBP ZNF638 RBM27 RPL26 CPSF4 DYNLL1 SF3B4 PUM1 YWHAQ HNRNPDL MCAT SF1 THBS1 NID2 CSDE1 COL7A1 MCM3 SEC61A1 RAB10 RNPS1 HNRNPUL2 U2AF1L4 TP53 HNRNPA1 MSH6 PPP1R18 WAPL RALY HNRNPD TMEM43 DHX9 RPL10A H2BC4 NUP88 NES NUDT21 ISCA2 CDK12 COL5A2 LAD1 RPL35 RPS29 SRSF7 MIF TCEA1 ACAT1 PABPC1 COL12A1 PCGF3 IGF2BP1 FDXR VIRMA HNRNPU SUCLG2 SUZ12 PABPN1 SF3B1 RPL14 RPL7L1 CDK9 CBX3 SNRPB2 CLIC1 MCM7 SERF2 SRSF10 MTAP TNC L2HGDH GART FBL KIF23 GSN PNO1 DNMT1 DHFR PTBP1 PRDX3 CAPZA2 SRSF4 RUVBL1 PHF5A MRPS11 GPX1 HOXA5 NHP2 SRRM1 GNL3 RBM10 EIF5A HIBADH LIN28A TOP2A YBX1 TNNT1 HMGCL COL5A1 RPL10 AKR7A2 DAZAP1 HNRNPA2B1 S100A11 FBLN1 RPS24 RPS20 ACSF3 SUMO2 XPO5 ESD TRNT1 HMGB1 TAGLN2 SRSF9 H1-3 RTRAF UTP20 SAP18 ITPR3 BCLAF1 RPL24 LSM6 RRP1B NAP1L1 RNF20 GRPEL2 FPGS BAG4 HSPH1 FGB SRSF11 MSH2 HNRNPF DHX15 RAVER1 SF3B2 RBMX RPL17 LRWD1 PSPC1 HNRNPH1 SNRNP70 MAGOH EIF4G2 RBMS2 MRPL46 RBM15 RPL8 RPL3 EIF2A ALDH6A1 ARPC5L PPP1CA CWC15 FLNA RBM28 POR CCDC12 C1QBP WDR33 CAPRIN1 TRA2B ZC3HC1 PRPF8 SET RING1 PPP2CA GULP1 S100A16 SNTB2 SPR ACSF2 UHRF1 UGGT1 IMMT PC HDLBP MCU RPL34 RPL31 LETM1 HMGN4 PCOLCE CALM3 ZC3H13 PAFAH1B1 RBMXL1 RPL27 RNH1 ESRP1 SLC12A2 LARP7 FN1 HELLS TRIP12 AK3 LMNA SNRPD3 WTAP U2AF1 PRPF19 RPS15 L1TD1 SUGT1 PCBP1 CIZ1 SRRM2 ACOT7 HSD17B12 DEK SNRNP40 RNMT NDUFAF7 LSM14A YTHDF2 HNRNPUL1 SRSF6 PDK3 XRN2 SNRPD1 SUB1 SAFB2 PTBP2 CLK3 IKBIP SAFB PNN H4C9 GPX4 PDLIM1 CBX1 COPE KANK2 KGD4 MRPS7 ALDH2 RPS25 RBM26 RPL12 TARS2 PITRM1 CPNE5 TIA1 TRIM6 TIAL1 LGALS1 NUP133 RPA3 TNNC1 RBFOX2 KIF15 PARP1 MAP7D1 RPL18A DSC1 NIP7 CNOT1 MAOA VAMP8 PLRG1 PHIP RPS18 ACTN4 GPI LRP1 ACLY SSB SLC2A3 BGN PDCD11 EPB41L2 CPT2 PTPRS CPSF1 COPB2 ARF1 JUP PRPF38A NDUFV1 RBMX2 LYPLAL1 APOBEC3G QKI RPS12 RPS19 PCGF5 PPIA RBM3 DDX39A DCLK1 GLIPR2 EIF4A3 ZC3H18 MAPK1 RPS26 BPHL ABCE1 VWA8 EIF3A DNAJC7 RSRC2 STARD9 GAR1 CDK4 HADHB SMCHD1 WARS2 PDK1 TNRC6A MTO1 CYB5R3 PDE12 DDX5 SNRPA NUDCD2 IDH3B PRDX1 ACADM COL6A3 ZNF326 THRAP3 DDX39B RPL36 THOC3 RPS27A RBM14 SSBP1 CDKN2A ALYREF DKC1 EWSR1 LBR RPL19 TARDBP CARS1 RNF40 SNRPB FAU KHSRP

Column: 13059_2024_3280_MOESM2_ESM.xls-2_RSX_mass_spectrometry_summary-Gene
Genes (131): U2AF1L4 TIAL1 JUP CRIP1 RPL36 PABPN1 G3BP1 CIRBP LUC7L3 CBX3 HNRNPU ERH COPB2 PPP2CA PTBP1 QKI SNRPA CNBP HNRNPA0 RBMS1 SNU13 HMGN3 GPC1 HMGN4 HNRNPA1 SSBP1 CCDC12 SRSF9 PRRC2C ARPC5L SNRPC HNRNPDL MAP7D3 C1QBP ALYREF SNRPB SCAF11 SF3B2 SET TMEM43 FIP1L1 DES SNRPD2 LMNA HNRNPAB SRRM2 HNRNPD SSB FUBP3 FUBP1 DEK FLNA HNRNPH1 CKAP4 RPS15 HMGB2 NIFK SRSF3 ANP32B TNNC1 PPP1R18 MAP7D1 RBM8A TRIP12 RPS24 LUC7L RPS3A FUS HDGF RAMAC LGALS1 H1-3 HMGB1 HNRNPM RPL19 NES MOCS1 MELTF SUB1 SERF2 SYNCRIP HNRNPK HNRNPC LSM6 RPS18 HNRNPR RPL31 KHDRBS1 RTRAF RPS12 CALM3 ATP5F1A SRSF10 SF1 RPS19 RPS29 PPIA COL5A2 H2BC4 HNRNPA2B1 RPA3 SRSF2 LUC7L2 RBMX EIF4H KHSRP LAD1 PRDX1 EIF5A DAZAP1 SLTM NONO CWC15 HNRNPA3 YBX3 SF3B5 RNPS1 EBNA1BP2 YBX1 PRRC2A LUZP1 SNRPB2 CAPRIN1 S100A11 ANP32A COL5A1 U2AF1 SFPQ H1-10 TRA2A H4C9

Column: 13059_2024_3280_MOESM4_ESM.xls-2_Combined_interactome_clusters-gene
Genes (518): PRDX3 HNRNPH1 ISCA2 SNRPA HMGN1 DDX17 ZNF326 SPEN SRSF11 RUVBL1 PPP1R18 APOBEC3G RBM15B GPC1 RPS29 HNRNPU RPS12 RFC2 RPL7 ANP32A ACAT1 DNMT1 NONO UPF1 CBX1 SNRPA1 KDM2A MIF S100A14 DAZAP1 PDCD11 NOP56 H1-4 SRSF10 THRAP3 PPP1CA RTRAF SSB NCOA5 H4C9 RNF20 S100A16 RPL27 BCLAF1 ANP32B SDHB SFPQ H2BC4 CAPRIN1 GAR1 SRSF7 ACSF2 CHD4 KIF23 AGO2 EIF4H NUDCD2 PABPC1 MAGOHB PCBP1 SRSF5 SRSF1 HNRNPUL1 LBR GPX1 ZFR NDUFV1 COL1A2 SYNCRIP TOP2A VARS1 RNMT HNRNPL SNU13 RAN ANXA2 SERF2 CSDE1 FAU RAVER1 RBM10 IGF2BP3 PTBP1 COPB2 UHRF1 TIAL1 CPSF4 STAU1 RYBP SRSF4 MRPS23 KHSRP PHIP THBS1 ELAC2 BGN SRRT PAFAH1B1 LGALS1 FUBP3 S100A11 KIF15 VARS2 SUGT1 WAPL XPO5 RPS25 IDH3B RPS19 SRSF3 SNRPB2 NCBP1 HNRNPDL TARDBP STT3B TCEA1 SF1 SRSF9 RPL13A TRIM28 RBM4 NUP43 LSM4 SND1 PRPF8 COL12A1 METTL3 GRPEL2 LDHB DCLK1 VCP SNRPD2 NPM1 U2AF2 SREK1 COL6A3 HNRNPF MCM3 ACADM RBM15 TMPO CSRP1 DES MRPL39 FIP1L1 RPL14 MRPS11 COL5A2 RPL36 RPS18 QKI EIF3A PRRC2C COL7A1 GART HDLBP RNF2 RPL15 SARNP PPIG G3BP1 EDC4 HELLS ALDH6A1 MAD1L1 PCBP2 CDK9 RBBP6 SKP1 SLTM FBL MATR3 MSI2 CNOT9 CAD SUN2 RBM3 TP53 AKAP8 IMMT RPS15 RPS27A CDK4 COL6A2 WDR3 HNRNPM DYNLL1 RPL6 DCAF13 ILF2 TNRC6A EIF5A SRSF2 NIP7 PUM1 TNC LSM6 RCC2 PLAA COL5A1 POLDIP3 NUDT21 FPGS DSC1 HNRNPC PDK1 CPT2 TIA1 PDE12 PPIA ELAVL1 MRPS7 BCKDHA SUB1 ZC3H13 VWA8 ACLY JUP FGB CNBP L1TD1 RPS24 RNF40 DDX24 CRIP1 ZC3HC1 LOX SCAF11 ZC3H18 C1QBP PTBP2 RRP1B LARP7 PARP1 ABCE1 PSPC1 CCNK MAOA TNNC1 EWSR1 RPL19 FXR2 CCDC12 PDLIM1 SEC61A1 CIRBP TRIP12 PCOLCE LUC7L2 RBMXL1 CARS1 SNRNP200 MCAT CPSF6 MDN1 PDK3 U2AF1 RPL4 STAT5A CDK12 FLNA HNRNPA0 ERBIN U2AF1L4 MYBBP1A RPL34 VAMP8 HADHB DDX3X HNRNPA3 LUZP1 NDUFS3 RNPS1 HMGCL PCGF5 PTBP3 DKC1 PUF60 HMGB2 RPL36A ATP5F1A ACADVL HNRNPUL2 WTAP RAB10 TRIP11 PCGF3 BAZ1B PRPF38A NAP1L1 EFEMP2 RBBP7 HDAC2 YBX3 SUZ12 ALYREF MSH6 SNRPC RBM14 ZNF638 RPL35 PPP2CA PABPN1 RBMX WDR33 BAK1 YBX1 DDX21 WDHD1 SPR HNRNPK RPL8 KIF4A GPI LSM14A TAGLN2 RPS6 MSH2 TRA2A ZC3H11A TRIM71 PFKP EBNA1BP2 ILF3 SNRNP40 MAGOH RPL3 RBPMS2 KPNA2 PNO1 BAG4 YTHDF2 SF3B2 FBLN1 COL1A1 DHFR RPS2 SNRPB NUP88 SUCLG2 HIBADH KGD4 FN1 MECP2 ME2 RPS26 ARF1 RPS20 TARS1 RPL17 DHX15 GSN PC UTP20 RPL7L1 PRDX1 RBMX2 IGF2BP1 EIF2A ACAD9 TRA2B EZH2 AK1 WAC API5 SF3B1 SET HNRNPR RPS9 DNAJA3 RPL18A PRMT1 SENP3 ACTN4 TARS2 HNRNPLL SAFB CCAR2 SAFB2 AKR7A2 RBM27 ACSF3 RTCB NDUFAF7 RPL31 NMT1 EIF4A3 RPL26 EIF4G2 VIRMA NUP133 RPA3 ITPR3 CAPZA2 RANBP2 RPS10 CPSF1 DEK MRPL46 SRSF6 LAD1 RPL12 FUS PNN GNL3 RFC1 SSBP1 ETF1 TST DDX6 CNOT1 LRWD1 TRMT10C MCM7 CWC15 XPO1 SF3B5 DNAJC7 SRRM1 H1-10 XRN2 IDH3A PHF5A HMGB1 ALDH2 FASTKD2 RAMAC CSTF1 ERH RBMS2 NID2 RPL10A MCM6 CELF1 SF3B4 ACADS SUPT5H RPL24 TNNT1 RING1 LMNA RCC1 RPS3 SAP18 RBM8A SRRM2 NHP2 ESRP1 SF3B3 CLK3 HNRNPA2B1 LMNB1 EARS2 SMCHD1 NIFK GSTZ1 UTP15 SNRPD3 ERCC1 TMEM43 NEDD4 RBFOX2 DDX5 RPS8 RSRC2 LIN28A RBM28 DNAJC10 SMC3 AK3 CALM3 CBX3 MYOF THOC3 HNRNPAB YTHDC1 MAPK1 RACGAP1 RALY RSL1D1 LRP1 PITRM1 RPL10 PLRG1 COPE DDX39B HDGF PRRC2A RPLP2 PRPF19 RBM39 RBMS1 KHDRBS1 LUC7L LUC7L3 UPP2 ILK BZW1 SQOR YWHAQ SNRPD1 HNRNPD DDX39A SNRNP70 RPS3A CELF2 SHMT2 CDKN2A MYEF2 HNRNPA1 MARS1 NXF1 DHX9 SLC2A3 FUBP1 HSPH1 SUMO2 GPX4

Column: 13059_2024_3280_MOESM4_ESM.xls-3_No_STRING_interactions-RSX_interactome
Genes (10): MOCS1 ARPC5L MBD4 CKAP4 MAP7D3 MAP7D1 HMGN4 NES MELTF HNRNPA1L3

Column: 13059_2024_3280_MOESM4_ESM.xls-3_No_STRING_interactions-Xist_interactome
Genes (51): CIZ1 RNH1 HSD17B12 TNS2 ESD EPB41L2 BPHL ZNF106 TRNT1 L2HGDH TARS1 LYPLAL1 TRIM6 WARS2 POR MYO1D MME RBM26 STARD9 RAB9A HOXA5 CYB5R3 CLIC1 MTO1 SNTB2 SUPV3L1 VARS1 CPNE5 LETM1 NUDT16L1 FARP1 LGALS8 MEN1 MTAP IKBIP DNMT3L KANK2 PTPRS NFIC ACOT7 PYCR2 LXN FDXR TGM3 GULP1 TEFM SLC12A2 UGGT1 GLIPR2 MCU MYH1
